Paper: PMC9898911 (part 8 of 12)
Gene lists read by software from the paper's tables and supplementary files (Rummagene). Names were converted to human gene symbols, whatever the organism studied; row order is not kept.

Column: 12915_2023_1516_MOESM6_ESM.xlsx-D2-FrozenCell-Gene_name
Genes (2300): AARS1, AARS2, AASDHPPT, ABCB10, ABCB6, ABCB7, ABCC1, ABCC11, ABCD3, ABCE1, ABCF1, ABCF2, ABHD11, ABHD14A, ABHD14B, ABHD16A, ABHD5, ABI1, ABR, ACAA1, ACACA, ACAD11, ACAD8, ACAD9, ACADL, ACADM, ACADS, ACADSB, ACADVL, ACAN, ACAT1, ACAT2, ACBD3, ACE, ACLY, ACO1, ACO2, ACOT6, ACOT9, ACOX1, ACP2, ACP3, ACSF2, ACSL1, ACSL3, ACSL4, ACSL5, ACSS1, ACSS2, ACTBL2, ACTG1, ACTN1, ACTN4, ACTR10, ACTR1B, ACTR2, ACTR3, ADA, ADAM10, ADAR, ADD1, ADD3, ADGRG1, ADH4, ADH5, ADI1, ADK, ADPGK, ADPRS, ADRM1, ADSS2, AEBP1, AFDN, AFG3L2, AFP, AGA, AGL, AGO1, AGO2, AGPAT4, AGPS, AGR2, AGRN, AHCY, AHNAK, AHSA1, AIFM1, AIMP1, AIMP2, AK1, AK2, AKR1B1, AKR7L, ALAD, ALB, ALCAM, ALDH16A1, ALDH18A1, ALDH1A1, ALDH1A3, ALDH1L1, ALDH1L2, ALDH3A2, ALDH3B1, ALDH4A1, ALDH6A1, ALDH7A1, ALDH9A1, ALDOA, ALDOC, ALOX15B, ALPL, AMDHD1, AMDHD2, AMPD2, AMPD3, ANGPTL2, ANK1, ANK2, ANKFY1, ANKRD22, ANP32A, ANXA1, ANXA11, ANXA2, ANXA3, ANXA4, ANXA5, ANXA6, ANXA7, ANXA8L1, ANXA9, AOC3, AP1B1, AP1M1, AP1M2, AP1S1, AP2A1, AP2A2, AP2B1, AP2M1, AP3B1, AP3M1, APBB1, APEH, APEX1, API5, APLP2, APMAP, APOA1, APOBR, APOE, APOO, APP, APPL1, APRT, AQR, ARAF, ARCN1, ARF4, ARF6, ARFGAP1, ARFGAP2, ARFGAP3, ARFGEF1, ARFIP1, ARFIP2, ARG2, ARHGAP1, ARHGAP18, ARHGDIA, ARHGEF2, ARL1, ARL6IP5, ARL6IP6, ARL8B, ARMCX3, ARMH3, ARPC1A, ARPC1B, ARPC2, ARPC3, ARPC4, ARRB1, ARSA, ARVCF, ASAH1, ASCC3, ASNS, ASPH, ASPSCR1, ATAD3A, ATG4B, ATG5, ATIC, ATL3, ATP13A1, ATP1A1, ATP1B1, ATP2A2, ATP2B1, ATP2B4, ATP2C1, ATP5F1A, ATP5F1B, ATP5F1C, ATP5F1D, ATP5IF1, ATP5MG, ATP5PB, ATP6AP1, ATP6AP2, ATP6V0A1, ATP6V0D1, ATP6V1A, ATP6V1B2, ATP6V1C1, ATP6V1D, ATP6V1E1, ATXN10, AUH, AUP1, B3GAT3, B3GNT3, B4GALT5, B4GALT7, B4GAT1, BAG3, BAG6, BAIAP2, BAK1, BAX, BCAM, BCAR1, BCAT1, BCAT2, BCKDHB, BCKDK, BCS1L, BGN, BICD2, BID, BLMH, BLVRA, BLVRB, BMP1, BMP2K, BOLA2B, BPGM, BPI, BPNT1, BST1, BTD, BUB3, BZW1, BZW2, C1QBP, C1S, C2, C3, C5orf34, CA9, CAB39, CAD, CALD1, CALR, CAMK2D, CAMLG, CAND1, CANT1, CANX, CAP1, CAPG, CAPN1, CAPN2, CAPN5, CAPN6, CAPNS1, CAPRIN1, CAPS, CAPZA1, CAPZA2, CAPZB, CARMIL1, CARS1, CASK, CASP6, CAST, CASTOR1, CAT, CAV1, CAVIN1, CAVIN3, CBR3, CBR4, CBS, CC2D1A, CC2D1B, CCAR1, CCAR2, CCDC124, CCDC22, CCDC47, CCDC90B, CCP110, CCT2, CCT3, CCT4, CCT5, CCT6A, CCT8, CD109, CD151, CD302, CD44, CD79A, CD82, CD9, CDC23, CDC37, CDC42, CDC50A, CDC73, CDCP1, CDH1, CDH13, CDH3, CDIPT, CDK1, CDK4, CDK6, CDKN2AIP, CEACAM1, CELF1, CEP192, CERT1, CES5A, CFB, CFL1, CGN, CHCHD3, CHDH, CHID1, CHKB, CHL1, CHORDC1, CHP1, CILP2, CKAP4, CKAP5, CKB, CKMT1A, CLDN3, CLEC11A, CLIC1, CLIC4, CLINT1, CLPB, CLPX, CLSTN1, CLTA, CLTC, CLU, CLUH, CNBP, CNDP2, CNN1, CNN3, CNOT1, CNOT12, CNOT3, CNOT9, CNP, CNPY2, CNPY4, COASY, COBLL1, COG1, COL12A1, COL14A1, COL15A1, COL1A1, COL1A2, COL4A1, COL5A2, COL6A1, COL6A3, COLGALT1, COMMD2, COMMD4, COMMD5, COMMD9, COMT, COMTD1, COPA, COPB1, COPB2, COPE, COPG1, COPG2, COPS2, COPS3, COPS4, COPS5, COPS7A, COPS8, COQ5, COQ6, CORO1B, CORO1C, CORO7, COX4I1, COX5A, COX5B, CP, CPD, CPNE2, CPNE3, CPOX, CPSF1, CPSF2, CPSF3, CPT1A, CPT2, CRABP2, CRIP2, CRK, CRKL, CRNKL1, CROT, CRYAB, CRYBG1, CRYL1, CS, CSDE1, CSE1L, CSNK1A1, CSNK1G1, CSNK2A1, CSNK2A2, CSNK2B, CSPG4, CSTB, CSTF1, CSTF2, CTBP1, CTBP2, CTH, CTNNA1, CTNNA2, CTNNB1, CTNNBL1, CTNND1, CTPS1, CTPS2, CTSA, CTSB, CTSC, CTSD, CTSH, CTSL, CTSZ, CTTN, CUL1, CUL2, CUL3, CUTA, CYB5R1, CYB5R3, CYBC1, CYBRD1, CYC1, CYP1B1, CYP27A1, CYP2R1, CYP4F22, CYP51A1, CYRIB, DAD1, DAG1, DARS1, DAZAP1, DBN1, DBNL, DBT, DCAF1, DCAF8, DCAKD, DCN, DCPS, DCTN1, DCTN2, DCTN4, DCTPP1, DCXR, DDAH1, DDAH2, DDB1, DDO, DDOST, DDT, DDX1, DDX17, DDX21, DDX23, DDX27, DDX39A, DDX39B, DDX3X, DDX46, DDX47, DDX5, DDX6, DDX60, DECR1, DECR2, DERL1, DGAT1, DHCR7, DHODH, DHRS1, DHRS13, DHRS2, DHRS7, DHX15, DHX36, DHX58, DHX9, DIAPH1, DIP2B, DIS3, DKC1, DLAT, DLD, DLG1, DLST, DNAJB1, DNAJB11, DNAJB2, DNAJC10, DNAJC11, DNAJC13, DNAJC6, DNAJC7, DNASE1L1, DNM1L, DNM2, DNMT1, DNPEP, DOCK1, DOCK5, DOCK9, DOHH, DPM1, DPP3, DPP4, DPP7, DPY19L3, DPYD, DPYSL2, DRG2, DSC1, DSG2, DSP, DSTN, DYNC1H1, DYNC1I2, DYNLT3, DYRK1B, DYRK3, ECH1, ECHDC1, ECHDC2, ECHS1, ECI1, ECPAS, EDC4, EDIL3, EEA1, EEF1B2, EEF1D, EEF1G, EEF2, EEF2K, EEFSEC, EFCAB8, EFEMP2, EFHD2, EFL1, EFTUD2, EGFR, EHD1, EHD2, EHD4, EHHADH, EHMT2, EIF2AK2, EIF2B2, EIF2B4, EIF2B5, EIF2S1, EIF2S2, EIF2S3, EIF3A, EIF3B, EIF3D, EIF3E, EIF3F, EIF3G, EIF3I, EIF3K, EIF3L, EIF3M, EIF4A1, EIF4A2, EIF4A3, EIF4B, EIF4EBP3, EIF4G1, EIF4G2, EIF4G3, EIF4H, EIF5A, EIF6, ELAC2, ELAVL1, ELL, ELMO2, ELMO3, ELOB, EMC1, EMC2, EMC6, EMD, EMILIN1, EML2, EML4, ENAH, ENDOD1, ENO1, ENO2, ENPP1, ENTPD3, EOGT, EPB41L2, EPCAM, EPHA1, EPHA2, EPHB3, EPHX1, EPHX2, EPM2AIP1, EPPK1, EPRS1, EPS8, EPS8L1, EPS8L2, EPX, ERAP1, ERC1, ERGIC1, ERGIC3, ERH, ERLEC1, ERLIN2, ERMP1, ERO1A, ERP29, ERP44, ESD, ESRP1, ESYT1, ESYT2, ETF1, ETFA, ETFB, ETFDH, ETHE1, EVPL, EWSR1, EXD3, EXOC1, EXOC2, EXOC3, EXOC4, EXOC5, EXOC6B, EXOC7, EXOSC10, EXOSC2, EXOSC6, EZR, F11, F13A1, FA2H, FAAH, FABP3, FAF2, FAH, FAM114A1, FAM120A, FAM162A, FAM234A, FAM91A1, FARSA, FARSB, FASN, FASTKD4, FAT1, FAT2, FBLIM1, FBLL1, FBLN1, FBLN5, FBN1, FBP1, FBXL8, FBXO2, FBXO3, FBXO7, FCSK, FDFT1, FDPS, FDX1, FDXR, FECH, FERMT2, FETUB, FGB, FGL2, FH, FHOD1, FIS1, FKBP10, FKBP11, FKBP15, FKBP1A, FKBP4, FLII, FLNA, FLNB, FLOT1, FMOD, FMR1, FN1, FN3KRP, FOCAD, FOLH1, FOLR1, FRMD8, FRRS1, FSCN1, FTH1, FUBP1, FUBP3, FUCA1, FXR1, FZD7, G3BP1, G6PD, GAA, GABPA, GAK, GAL3ST2, GALE, GALK1, GALK2, GALNS, GALNT2, GALNT6, GALT, GAN, GANAB, GAPVD1, GARIN1B, GARS1, GAS6, GATAD2B, GATD3, GBA1, GBE1, GBF1, GBP6, GC, GCAT, GCC1, GCLC, GCN1, GDI1, GDI2, GDPD3, GEMIN5, GET3, GFM1, GFPT1, GFUS, GGACT, GGCX, GGH, GGT6, GHDC, GHITM, GIPC1, GIT1, GK, GLB1, GLB1L, GLG1, GLO1, GLUD1, GLUL, GMDS, GMFB, GMPPA, GMPPB, GMPS, GNA11, GNA13, GNA14, GNAI2, GNAI3, GNAQ, GNAS, GNB1, GNE, GNL1, GNS, GOLGA2, GOLGA3, GOLGB1, GOLM2, GOLPH3L, GON7, GORASP1, GORASP2, GOSR1, GOT1, GOT2, GPAA1, GPD1L, GPD2, GPHN, GPI, GPRC5C, GPRC5D, GPS1, GPX1, GPX2, GRB2, GRB7, GRHPR, GRIPAP1, GRN, GRWD1, GSK3A, GSK3B, GSN, GSR, GSS, GSTK1, GSTO1, GSTP1, GTF2I, GTPBP4, GUK1, GUSB, GYS1, H2AC18, H6PD, HACD3, HACE1, HACL2, HADH, HADHA, HADHB, HAPLN1, HAPLN3, HARS1, HAT1, HDAC6, HDDC3, HDLBP, HECTD3, HELZ2, HEXA, HEXB, HGS, HGSNAT, HIBCH, HID1, HIP1, HIP1R, HK1, HK2, HLA-DQB2, HM13, HMCN2, HMGB1, HMGCL, HMGCS1, HMOX1, HMOX2, HNRNPA2B1, HNRNPA3, HNRNPAB, HNRNPC, HNRNPD, HNRNPDL, HNRNPF, HNRNPH1, HNRNPH2, HNRNPH3, HNRNPK, HNRNPL, HNRNPM, HNRNPR, HNRNPU, HNRNPUL1, HNRNPUL2, HOOK3, HPCAL1, HPRT1, HS1BP3, HSD11B1, HSD17B10, HSD17B12, HSD17B4, HSDL1, HSDL2, HSP90AA1, HSP90AB1, HSP90B1, HSPA1L, HSPA4, HSPA4L, HSPA5, HSPA8, HSPA9, HSPB1, HSPB6, HSPB8, HSPBP1, HSPD1, HSPE1, HSPG2, HSPH1, HTATIP2, HTRA1, HUWE1, HYI, HYOU1, IARS1, IARS2, ICAM1, IDE, IDH1, IDH2, IDH3A, IDH3B, IDH3G, IDUA, IFI44L, IGBP1, IGF2R, IGFBP2, IGFBP5, IGFBP7, IGSF3, IGSF8, ILF2, ILF3, ILK, ILKAP, IMMT, IMPA1, IMPDH2, INPP5K, INTS10, INTS2, IPO4, IPO5, IPO7, IQGAP1, IQGAP2, IRAK4, IREB2, IRF3, ISG15, IST1, ITGA1, ITGA2, ITGA3, ITGA5, ITGA6, ITGAM, ITGAV, ITGB1, ITGB4, ITM2B, ITPR1, ITPR3, IVD, IVL, IVNS1ABP, JUP, KARS1, KCNAB2, KCTD12, KDM1A, KDSR, KHDRBS1, KHSRP, KIAA1217, KIAA2013, KIF13B, KIF5B, KNG1, KPNA3, KPNA4, KPNB1, KRAS, KRT10, KRT14, KRT18, KRT75, KRT80, KRT86, KTN1, L1CAM, L2HGDH, LACTB2, LAD1, LAMA1, LAMA3, LAMA4, LAMB1, LAMB2, LAMB3, LAMC1, LAMC2, LAMP1, LAMP2, LAMTOR5, LANCL1, LAP3, LARP1, LARS1, LASP1, LBP, LCP1, LDHA, LDHB, LDHD, LDLR, LEMD2, LETM1, LGALS1, LGALS3, LGALS8, LGALS9, LGALSL, LGMN, LHPP, LIG3, LIMA1, LIMD1, LIN7C, LIPG, LLGL1, LLGL2, LMAN1, LMAN2, LMCD1, LMNA, LMNB1, LMNB2, LMO7, LONP1, LONP2, LOXL2, LOXL3, LPCAT2, LPL, LPP, LRBA, LRG1, LRP1, LRP2, LRPAP1, LRPPRC, LRRC40, LRRC41, LRRC47, LRRC59, LRRC8A, LRRFIP1, LSG1, LSM1, LSM3, LSM8, LSR, LSS, LTA4H, LTF, LUC7L3, LYN, LYPD3, M6PR, MACF1, MACROD1, MACROH2A1, MAMDC2, MAN2A1, MAN2B1, MAN2C1, MANBA, MAOA, MAOB, MAP1S, MAP2K3, MAP3K20, MAP4, MAP4K4, MAPK1, MAPK14, MAPKAPK3, MAPKAPK5, MARCKS, MAT2A, MAT2B, MATN4, MATR3, MAVS, MBLAC2, MBOAT7, MCAT, MCCC1, MCCC2, MCM2, MCM3, MCM4, MCM6, MCM7, MCU, MDH1, MDH2, ME1, ME2, MECR, MELTF, MEMO1, MET, METAP2, METTL26, MFGE8, MFN2, MFSD6, MGAM, MGAM2, MGAT1, MGP, MGST1, MGST3, MIA2, MICAL1, MICAL2, MIEN1, MLEC, MLST8, MME, MMP13, MMP14, MMP2, MMP8, MMP9, MMRN2, MMS19, MNDA, MOGS, MON2, MOV10, MPI, MPO, MPRIP, MPST, MRC2, MRI1, MROH1, MRPL23, MRPL39, MRPL4, MRPL53, MRPS26, MRPS27, MRPS34, MRPS9, MSH2, MSMO1, MSN, MSRA, MT-CO2, MTA2, MTAP, MTARC2, MTCH1, MTCH2, MTDH, MTHFD1, MTHFD1L, MTMR6, MTMR9, MTOR, MTX1, MUC5B, MVD, MVP, MYBBP1A, MYEF2, MYG1, MYH10, MYH11, MYH14, MYH7, MYH9, MYL6, MYL9, MYLK, MYO18A, MYO19, MYO1B, MYO1C, MYO1D, MYO5A, MYO5B, MYO6, MYOF, NAA10, NAA15, NAA25, NAALADL2, NAE1, NAGA, NAGK, NAGLU, NAGPA, NAMPT, NANS, NAP1L1, NAPA, NAPRT, NARS1, NASP, NAT10, NBAS, NBEAL2, NCAPD2, NCAPG, NCBP1, NCCRP1, NCK1, NCKAP1, NCKIPSD, NCLN, NCOA5, NCSTN, NDOR1, NDRG1, NDRG2, NDUFA10, NDUFA12, NDUFA13, NDUFA2, NDUFA9, NDUFB10, NDUFB4, NDUFB7, NDUFB8, NDUFB9, NDUFC2, NDUFS1, NDUFS2, NDUFS3, NDUFS8, NDUFV1, NDUFV2, NECTIN1, NECTIN2, NECTIN4, NEDD4, NEK9, NELFB, NFIB, NFKB1, NFKB2, NFS1, NHERF1, NHERF2, NIBAN1, NIBAN2, NID1, NID2, NIPSNAP1, NIPSNAP2, NIT1, NIT2, NLRX1, NMD3, NME1, NME2, NMRAL1, NMT1, NNT, NOB1, NOL6, NONO, NOP2, NOP56, NOP58, NPC1, NPEPL1, NPEPPS, NPM1, NPNT, NQO1, NRM, NRP1, NSDHL, NSF, NSFL1C, NSUN2, NT5C2, NT5DC2, NUB1, NUCB1, NUCB2, NUCLEOLIN, NUDC, NUDCD1, NUDT21, NUDT3, NUMA1, NUP107, NUP155, NUP160, NUP188, NUP205, NUP35, NUP43, NUP54, NUP93, NUP98, NXN, OAS1, OAS2, OAS3, OAT, OCIAD1, OGA, OGDH, OGFR, OGT, OPA1, OPTN, OS9, OSBPL3, OSBPL5, OSBPL8, OSGEP, OSTF1, OSTM1, OTUB1, OVCA2, OXCT1, OXSR1, P2RX7, P3H1, P3H3, P4HA1, P4HA2, P4HB, PA2G4, PAAF1, PABPC1, PABPN1, PACSIN2, PACSIN3, PADI1, PADI2, PAFAH1B1, PAFAH1B2, PAFAH1B3, PAICS, PAK2, PAK4, PALLD, PALM2AKAP2, PALS2, PAPSS1, PARK7, PARP1, PARP12, PARP14, PARP3, PARP6, PARVA, PAXX, PBDC1, PBRM1, PBXIP1, PC, PCBD1, PCCA, PCCB, PCDH12, PCK2, PCMT1, PCYOX1, PCYOX1L, PCYT1A, PDCD10, PDCD4, PDCD6, PDCD6IP, PDE12, PDF, PDHA1, PDHB, PDIA3, PDIA4, PDIA5, PDIA6, PDK3, PDLIM1, PDLIM4, PDLIM5, PDP1, PDS5A, PDXDC1, PDXK, PEA15, PEBP1, PELP1, PEPD, PERP, PES1, PEX11B, PEX5, PFAS, PFKL, PFKM, PFKP, PGAM5, PGD, PGGHG, PGK1, PGLS, PGM1, PGM2, PGM3, PGRMC1, PGRMC2, PHB1, PHB2, PHF5A, PHLPP2, PHPT1, PI4K2A, PI4KA, PIGK, PIGR, PIGS, PIN1, PIP, PIP4K2C, PIR, PITHD1, PITPNA, PITPNB, PITRM1, PKN1, PKP2, PKP3, PLA2G3, PLA2G4A, PLA2G4E, PLAA, PLAT, PLBD2, PLCB3, PLCD1, PLD2, PLD3, PLEC, PLEKHA6, PLG, PLIN2, PLIN3, PLOD1, PLOD2, PLOD3, PLRG1, PLS3, PLSCR1, PLSCR3, PLXNB2, PM20D1, PML, PMM2, PMPCA, PMPCB, PMVK, PNKP, PNMT, PNN, PNP, PNPO, POFUT2, POGLUT1, POGLUT3, POLDIP2, POLDIP3, POLR1B, POLR2A, POLR2B, POLR2H, POR, POSTN, PPA1, PPAT, PPCS, PPFIBP1, PPFIBP2, PPIA, PPL, PPM1A, PPM1F, PPOX, PPP1CB, PPP1CC, PPP1R12A, PPP1R13L, PPP2R1A, PPP2R2A, PPP2R5D, PPP2R5E, PPP3CB, PPP4C, PPP4R1, PPP5C, PPP6R2, PPP6R3, PPT1, PRCP, PRDX1, PRDX2, PRDX3, PRDX4, PRDX5, PRDX6, PREB, PREP, PRICKLE2, PRKAA1, PRKAR1A, PRKAR2A, PRKCD, PRKCI, PRKCSH, PRMT1, PRMT5, PRMT7, PROCR, PROM2, PRPF19, PRPF31, PRPF6, PRPF8, PRPS1, PRPSAP1, PRRC1, PRSS22, PSAP, PSAT1, PSIP1, PSMA1, PSMA2, PSMA3, PSMA5, PSMA6, PSMA7, PSMB1, PSMB10, PSMB2, PSMB3, PSMB4, PSMB5, PSMB6, PSMB9, PSMC1, PSMC2, PSMC3, PSMC4, PSMC5, PSMD1, PSMD11, PSMD12, PSMD13, PSMD14, PSMD2, PSMD3, PSMD5, PSMD7, PSMD8, PSMD9, PSME1, PSME2, PSME3, PSME4, PSPC1, PSPH, PTBP1, PTGES2, PTGFRN, PTGIS, PTGR1, PTGR2, PTGR3, PTK7, PTMA, PTPN1, PTPN11, PTPN12, PTPN23, PTPRF, PTPRK, PTPRZ1, PUF60, PUM3, PVR, PXDN, PYCR1, PYCR3, PYGB, PYGL, PYROXD2, QARS1, QKI, QPCTL, QSOX1, QSOX2, RAB10, RAB11FIP1, RAB14, RAB21, RAB27A, RAB2A, RAB34, RAB35, RAB3GAP1, RAB3GAP2, RAB3IL1, RAB43, RAB4A, RAB4B, RAB5A, RAB5B, RAB5C, RAB6A, RAB7A, RAB8A, RAB8B, RABAC1, RABEP2, RABEPK, RABGGTA, RABIF, RABL6, RAC1, RACK1, RAD21, RAD23B, RAD50, RALB, RALY, RAN, RANBP1, RANBP2, RAP1B, RAP1GDS1, RARS1, RASA1, RAVER1, RBBP4, RBM10, RBM12, RBM14, RBM15, RBM25, RBM3, RBM39, RBM47, RBM8A, RBMX, RBP4, RCC1, RCC2, RCN1, RCN3, REL, RELA, RELCH, RELL1, RETSAT, RHOA, RHPN2, RIDA, RIGI, RILPL1, RIN1, RIOX1, RIOX2, RIPK3, RNASEL, RNF170, RNF213, RNH1, RNPEP, RO60, ROCK2, RPAP1, RPE, RPL10A, RPL12, RPL13, RPL13A, RPL14, RPL15, RPL18, RPL18A, RPL19, RPL21, RPL22, RPL23, RPL23A, RPL24, RPL27, RPL27A, RPL3, RPL30, RPL35, RPL5, RPL6, RPL7, RPL7A, RPL8, RPL9, RPLP0, RPLP2, RPN1, RPN2, RPRD1B, RPS10, RPS11, RPS12, RPS13, RPS14, RPS15A, RPS18, RPS2, RPS20, RPS21, RPS24, RPS26, RPS28, RPS3, RPS3A, RPS4X, RPS5, RPS6, RPS7, RPS8, RPSA, RRAS, RRAS2, RRBP1, RRM1, RRP12, RRP9, RRS1, RSAD2, RSL1D1, RTCA, RTCB, RTN4, RTRAF, RUFY1, RUSF1, RUVBL1, RUVBL2, RWDD4, S100A11, S100A12, S100A13, S100A14, S100A16, S100A2, S100A8, S100A9, SACK1H, SACM1L, SAFB2, SAMD9L, SAMHD1, SAMM50, SAR1A, SARDH, SARS1, SART3, SBF1, SBNO2, SCAMP2, SCAMP3, SCARB2, SCCPDH, SCEL, SCLY, SCPEP1, SCRIB, SCRN2, SDHA, SDHB, SEC11A, SEC11C, SEC13, SEC14L4, SEC16A, SEC22B, SEC23A, SEC23B, SEC23IP, SEC24A, SEC24B, SEC24C, SEC31A, SEC61A1, SEC61B, SEL1L, SELENBP1, SELENOT, SEMA3C, SEPHS1, SEPTIN10, SEPTIN11, SEPTIN2, SEPTIN7, SEPTIN8, SEPTIN9, SERBP1, SERPINB1, SERPINB5, SERPINB8, SERPINB9, SERPINC1, SERPINH1, SET, SETD3, SF1, SF3A1, SF3A3, SF3B1, SF3B2, SF3B3, SFN, SFPQ, SFXN1, SFXN3, SGSH, SGTA, SH3BGRL3, SH3BP1, SH3GLB1, SH3GLB2, SHMT1, SHMT2, SHPK, SHTN1, SIGMAR1, SIL1, SIRT5, SKIC2, SKP1, SLC12A2, SLC12A9, SLC1A5, SLC25A1, SLC25A10, SLC25A11, SLC25A12, SLC25A13, SLC25A20, SLC25A24, SLC25A3, SLC25A4, SLC25A5, SLC27A1, SLC27A3, SLC27A4, SLC29A1, SLC2A1, SLC2A4, SLC30A7, SLC3A2, SLC44A1, SLC45A2, SLC4A1, SLC5A6, SLC75A1, SLK, SLPI, SLTM, SMARCA2, SMARCA4, SMARCA5, SMARCC2, SMARCD2, SMARCE1, SMC1A, SMC2, SMC3, SMPD1, SMPD2, SMU1, SMUG1, SNAP23, SNAPIN, SND1, SNRNP200, SNRNP40, SNRNP70, SNRPA1, SNRPD1, SNRPD2, SNRPD3, SNRPG, SNTB1, SNTB2, SNU13, SNX1, SNX18, SNX2, SNX27, SNX3, SNX4, SNX6, SOAT1, SOD1, SOD2, SOD3, SORBS1, SORBS2, SORT1, SPAG9, SPARC, SPCS2, SPINT1, SPNS1, SPO11, SPON1, SPR, SPTA1, SPTAN1, SPTB, SPTBN1, SPTBN2, SPTLC1, SPTLC2, SQOR, SQSTM1, SRBD1, SRC, SREK1, SRGAP2, SRI, SRP68, SRPRA, SRPRB, SRPX, SRRM2, SRRT, SRSF1, SRSF10, SRSF2, SRSF3, SRSF7, SRSF9, SSB, SSH3, SSR4, SSRP1, SSU72, ST13, ST3GAL1, ST6GAL1, STAG1, STARD10, STAT1, STAT2, STAT3, STAT6, STAU1, STIP1, STOM, STOML2, STRAP, STRN, STRN3, STT3A, STT3B, STUB1, STX10, STX7, STXBP2, STXBP3, SUB1, SUCLA2, SUCLG2, SUGT1, SULT1A1, SULT2B1, SUMO1, SUN1, SUN2, SUOX, SUPT16H, SUPT5H, SURF4, SUSD2, SWAP70, SYNCRIP, SYNE2, SYNJ2BP, SYNM, SYNPO, SYTL1, SYVN1, TAB1, TAGLN, TAGLN2, TAP1, TAPBP, TARDBP, TARS1, TARS2, TAX1BP3, TBC1D4, TBC1D9B, TBCA, TBCC, TBCD, TBCE, TBL2, TCAF2, TCEA1, TCERG1, TCF25, TCIRG1, TCP1, TECR, TEP1, TEX10, TF, TFCP2, TFPT, TFRC, TGFB1I1, TGFBI, TGFBR3, TGM2, THADA, THBS1, THOC6, THOP1, THRAP3, THUMPD1, THY1, TICRR, TIMM10B, TIMM21, TIMM29, TIMM44, TIMM8A, TIMM8B, TIMMDC1, TIMP1, TIMP3, TINAGL1, TJP1, TJP2, TJP3, TKFC, TKT, TLN1, TM9SF1, TM9SF2, TM9SF3, TM9SF4, TMED2, TMED4, TMED5, TMED7, TMED9, TMEM132B, TMEM160, TMEM256, TMEM33, TMEM43, TMEM91, TMLHE, TMOD2, TMPO, TMT1A, TMX1, TNC, TNFAIP2, TNPO1, TNPO3, TNRC6B, TNS1, TNXB, TOM1, TOMM22, TOMM70, TOP1, TOP2B, TOR1AIP1, TPBG, TPD52L2, TPI1, TPM1, TPM3, TPM4, TPMT, TPP1, TPP2, TPR, TPT1, TRA2A, TRA2B, TRADD, TRAP1, TRAPPC11, TRAPPC3, TRIM29, TRIOBP, TRIP10, TRIP12, TRRAP, TSLIG3B, TSN, TST, TSTD1, TTC38, TTLL12, TUBA4A, TUBB, TUBB4B, TUBB6, TUBGCP3, TUFM, TWF1, TWF2, TXNDC5, TXNL1, TXNRD1, TYMS, U2AF1, U2AF2, U2SURP, UBA1, UBA2, UBA3, UBA6, UBA7, UBE2K, UBE2L6, UBE2M, UBE2O, UBE2S, UBE2V1, UBE2Z, UBE3C, UBE4A, UBE4B, UBL4A, UBQLN1, UBR4, UBR5, UBTF, UBXN1, UBXN4, UCHL5, UFL1, UGDH, UGGT1, UGGT2, UGP2, UHRF1, UMPS, UNC45A, UPF1, UPF2, UPP1, UQCR10, UQCRB, UQCRC1, UQCRC2, UQCRFS1, UQCRH, UQCRQ, UROD, USO1, USP10, USP14, USP24, USP39, USP4, USP47, USP5, USP9X, UTRN, VAMP3, VAMP8, VARS1, VASN, VASP, VAT1, VCAN, VCL, VCP, VDAC1, VDAC2, VIM, VPS11, VPS13C, VPS18, VPS26A, VPS26B, VPS26C, VPS28, VPS29, VPS33A, VPS35, VPS45, VPS4B, VPS51, VWA1, VWA2, VWA8, VWF, WARS1, WASF2, WASHC4, WASHC5, WASL, WDFY1, WDR1, WDR11, WDR18, WDR26, WDR43, WDR45, WDR6, WFS1, WLS, WNT5A, XAB2, XPNPEP1, XPO1, XPO4, XPO7, XRCC5, XRCC6, XRN2, YARS1, YARS2, YBX1, YBX3, YES1, YWHAB, YWHAE, YWHAH, YWHAQ, YWHAZ, ZC3HAV1, ZDHHC2, ZFPL1, ZNF326, ZNF428, ZW10, ZYX
